Paper: PMC5540919
Source: Rummagene, which extracts columns of genes from supplementary tables. Genes are given as human symbols even where the study used another organism, and not in the table's order.

Column: 41598_2017_Article_7101.nxml--Gene_name
Caption: genes in whole interstitial, small interstitial and large alveolar macrophages are shown in Table **2**  Genes showing significantly different expression in whole interstitial, small interstitial and large alveolar macrophages from COPD patientsInterstitial macrophages v Alveolar macrophagesNLRP3IL1BIL1RL1IL6SFTPDIL10MUC5BSFTPA1CXCL1MUC1Small Interstitial macrophages v Small Alveolar macrophagesCCL20LTFINHBBCCL3ICAM1VEGFAIL1R1TLR3Large Alveolar macrophages v Small Alveolar macrophagesINHBACXCL5CCL17TLR2IL1R2CCL22
Genes (24): CCL17, CCL20, CCL22, CCL3, CXCL1, CXCL5, ICAM1, IL10, IL1B, IL1R1, IL1R2, IL33R, IL6, INHBA, INHBB, LTF, MUC1, MUC5B, NLRP3, SFTPA1, SFTPD, TLR2, TLR3, VEGFA
